Source: Rummagene, which extracts columns of genes from supplementary tables. Genes are given as human symbols even where the study used another organism, and not in the table's order.

Genes (81): FGFR2, CYP2B6, CYP7A1, CYP2D6, NPM1, BRAF, PDGFRA, CYB5R3, PROS1, NAGS, DHCR7, PGR, HLA-DRB1, NUDT15, AMACR, F2, FLT3, IDH1, G6PD, ERBB2, PDGFRB, SLCO1B1, KIT, CPS1, VKORC1, ASS1, ABL2, ABCG2, CYP2C9, PIK3CA, KRAS, GLA, SLC6A4, ABL1, HLA-DQA1, CYP1A2, NRAS, ASL, CYP27A1, RARA, NAT2, CYB5R4, CYP4F2, IL12B, CYP2C19, ESR2, ESR1, TPMT, BRCA1, F5, FIP1L1, HSD3B7, ALK, GALNS, FGFR3, IL12A, IDH2, BCR, CYP3A5, CFTR, PML, HPRT1, SERPINC1, CYB5R1, BRCA2, AKR1D1, EGFR, IFNL3, HLA-B, HLA-A, OTC, UGT1A1, CYB5R2, SCN1A, HRAS, DPYD, POLG, IL23A, PROC, ROS1, GBA1
Column: NIHMS1663581-supplement-Supplementary_tables.xlsx-ST_4_Biomarkers-Full_cohort_N_2_096_971
Caption: There were 206 MAPBs in the claim database (see **Supplementary Table 1**)

Genes (65): CYB5R3, CYP7A1, FIP1L1, NAGS, HPRT1, KIT, PDGFRA, CYP2B6, G6PD, CYB5R2, ASL, BCR, HLA-A, BRAF, IL23A, SLCO1B1, OTC, ABL1, GALNS, DHCR7, DPYD, SLC6A4, UGT1A1, CYP27A1, CPS1, PGR, PML, HSD3B7, ABL2, IL12A, AKR1D1, IL12B, VKORC1, CYP2D6, TPMT, ERBB2, PROS1, ABCG2, CYP4F2, F2, CYP2C19, RARA, PROC, SCN1A, KRAS, NAT2, SERPINC1, POLG, CYP3A5, CYB5R4, ESR2, CFTR, NUDT15, CYP2C9, ROS1, ASS1, HLA-B, CYB5R1, ESR1, PDGFRB, HRAS, NRAS, F5, ALK, AMACR
Column: NIHMS1663581-supplement-Supplementary_tables.xlsx-ST_4_Biomarkers-Age_0_to_17_years_N_439_828
Caption: There were 206 MAPBs in the claim database (see **Supplementary Table 1**)

Genes (74): GBA1, BRCA1, BRCA2, F5, DPYD, CYB5R2, CPS1, IDH1, CYB5R4, G6PD, PROS1, F2, PGR, ALK, GLA, CYP3A5, ABL2, PDGFRA, CYP1A2, ASL, CYP2C9, BRAF, NPM1, UGT1A1, SLC6A4, KIT, FGFR2, HLA-DQA1, IL12B, ASS1, BCR, EGFR, CYP2B6, IL23A, CYP4F2, ESR2, NAT2, NRAS, CYP2C19, CYB5R1, SCN1A, PIK3CA, IDH2, SERPINC1, CYB5R3, IL12A, ABCG2, FGFR3, TPMT, NAGS, VKORC1, HPRT1, PDGFRB, KRAS, HLA-DRB1, PML, SLCO1B1, CFTR, IFNL3, ROS1, HRAS, HLA-B, POLG, ERBB2, ABL1, FLT3, ESR1, HLA-A, NUDT15, RARA, OTC, CYP2D6, FIP1L1, PROC
Column: NIHMS1663581-supplement-Supplementary_tables.xlsx-ST_4_Biomarkers-Age_18-64_years_N_1_657_143
Caption: There were 206 MAPBs in the claim database (see **Supplementary Table 1**)

Paper: PMC9067543
